Paper: PMC8919722
Source: Rummagene, which extracts columns of genes from supplementary tables. Genes are given as human symbols even where the study used another organism, and not in the table's order.

Column: Table_5.docx-0-Gene
Caption: Click here for additional data file
Genes (20): TLR2, IRAK4, IRF7, TLR9, TRAF2, IRAK1, STING1, TLR3, TLR8, AKT1, IRF3, TRAF6, NOD1, DHX58, MAPK8, TLR5, NOD2, TLR1, IFIH1, TRAF3

Column: Table_4.docx-0-TLR_type
Caption: Click here for additional data file
Genes (6): TLR3, TLR8, TLR2, TLR9, TLR5, TLR1

Column: Table_12.docx-0-Gene
Caption: Click here for additional data file
Genes (7): TRAF2, TRAF6, DHX58, IRF7, TRAF3, IRF3, IFIH1
